Paper: PMC5094101
Source: Rummagene, which extracts columns of genes from supplementary tables. Genes are given as human symbols even where the study used another organism, and not in the table's order.

Column: main.nxml--Gene_name
Caption: of biogenic amine metabolism [16], [23]. The relevant enzymes and transporters are listed in **Table 1**  Overview on inborn errors of neurotransmitter metabolism included in the iNTD patient registry, including acronym and OMIM number (Online Mendelian Inheritance in Man)DDCTHDßHMAO-ASLC6A3SLC18A2GCH1PTSQDPRSPRFOLR1DHFRPHGDHPSPHPSAT1AMTGLDCGCSHABATALDH5A1
Genes (16): ALDH5A1, PSPH, SPR, TH, SLC6A3, DHFR, FOLR1, GCH1, DDC, PHGDH, QDPR, PTS, SLC18A2, ABAT, MAOA, PSAT1
